Paper: PMC12240754
Source: Rummagene, which extracts columns of genes from supplementary tables. Genes are given as human symbols even where the study used another organism, and not in the table's order.

Column: Table2.xlsx-Sheet1-Gene_Symbol
Genes (137): SLC25A37 TMEM41B PTMA GZMB RAMP1 BSG FOSL2 HSPA1B TOMM20 SLC4A2 SP2 DDX18 EIF5B RAB20 PDPK1 TMCC2 FABP5 SH2B2 ITGAX PDLIM7 CDC42EP3 MPHOSPH10 PGLYRP1 EPS15L1 QPCT TNFRSF10C PPIG OSBPL1A ZFTRAF1 LIMK2 CHMP1A NFKB2 P2RY13 LCN2 ZNF573 HNRNPA1 GNMT FOXO1 ZDHHC7 RUFY2 ASNS H1-2 RALA MXD3 CREB5 PRKAR1A QKI PLSCR1 ITPKB S100A11 PTP4A2 JUNB RALB CCR7 NUP107 PGAP6 HSPA14 RPL3 SLC12A6 ORM2 SEC63 FOLR3 HLX ITCH BCL7B TARBP1 FLT3LG PCYOX1L HCK BIRC7 ANAPC1 CYRIA TRIM25 HSPA1A CTSD ZBTB16 IARS1 UBQLN2 NUCKS1 HK3 CTRL C1RL PLEK AOAH MYLIP XAF1 PPP1R15A SOCS3 DTX2 LAMP2 FAM162A RAB5C SRPK2 CD83 CD46 ZNF787 ZNF26 APPL1 ARG1 TCN2 RXRA CPNE7 FLT3 RAB11FIP1 BCL11A SWAP70 CTSS HP RALBP1 MOSPD2 FFAR2 IL1R2 PYGL METTL3 FCGR2A SLC6A12 CEACAM1 PAK1 ST6GALNAC2 UBXN2B CANT1 ZFAND3 TTC3 ADIPOR2 ZNF195 ECE1 TMEM140 ZSCAN18 GPRC5B MAP3K3 SLA TSC22D3 PYGM GADD45B ORM1 VSIG4 LILRA1

Column: Table4.xlsx-Sheet1-variable
Genes (5): ECE1 FCGR2A RAB5C APPL1 FLT3

Column: Table1.xlsx-Sheet1-id
Genes (1097): SFXN3 UBE2D2 LIPE MMP9 TRIM14 DHX35 CNPPD1 ZFAND5 VPS35 TMUB2 PEDS1 KCTD17 SAR1B XAF1 FLVCR2 NCKAP1L ARHGEF6 ARPP19 RAB33B ZFP36 DRAM1 CFAP298 SORT1 AGPAT2 CTSS SARAF FOLR3 KLHDC3 BTAF1 STEAP3 SEC63 ZNF573 TMEM140 UBXN2B SLC25A5 POR PGRMC1 WIPF1 TMEM260 ADNP2 ERGIC2 SLA MPHOSPH10 PTGIR FIG4 H2AC8 CACNA1A ZNF444 EMP3 NDUFS6 PVR UBA1 APOBR TMEM187 KIAA0040 MIIP ZSCAN2 H4C3 CCNL1 SNRPE BRSK2 FOSB DDA1 MAP4K4 ZNF274 TBL1X NBEAL2 ZDHHC7 SKAP2 FAM111A ADSL MGAT2 FRAT2 JUND CRELD2 MED4 DHX38 ATP5MF-PTCD1 SAP25 CYTIP VSIG4 MPHOSPH6 PIK3R4 NDUFB1 RSL1D1 SOAT1 POP5 EIF4A1 NUPR1 WASHC2C MRPS22 GPR52 CDC42EP3 PRRC2C CTSO CREBBP PSAP CTNNAL1 H4C1 PTPRA H4C12 TNRC6B PPIH MKKS UBE2G2 CYP2W1 RALBP1 ANGPT1 PALM RAB20 TARBP1 CIRSR FGR CNTFR LARP7 WDR74 H4C5 ZNF185 DEF6 SPMAP2 CLSTN1 RASA3 TMCC2 DDX54 PPP1R15A NFKB1 MAP3K5 ABR UTP6 FXR1 RPS27L EGR2 TAF1D RALA KCNN3 FOXO1 CDK11A NFYC ZNHIT3 MFNG TMX2 TMEM243 FABP5 CX3CR1 KDM5A PRELID3B ATP5F1E H3-3B CD46 SRSF5 FADS2 SPTLC2 HMOX1 ITGB7 TUBA8 KIZ NUP160 C1RL CD83 TBCA AKT1 EXOC3 WNT10B RANBP3 INTS8 ADA DUSP3 OSTF1 METTL3 GSTK1 FOSL2 BAZ2A GNMT EGR1 WDR6 FAM47E-STBD1 UBE2J1 PCGF2 ZC3H7B VRK2 QPCT MAT2A ADIPOR2 RPS6KA2 NUMB SEC24D LILRA1 APPL1 ABCB7 ITGB2 RANGAP1 SOCS6 SET AZI2 CAMP SLC6A13 PSMA1 PCF11 ADAM9 SPATA2L UBE2N SNX6 SIPA1L3 KRAS CACNA2D3 DPEP2 ANKHD1 PRKD2 AP2B1 CTDSP1 PARD6A HNRNPUL1 RPSA2 HNRNPL SARS2 POGLUT1 TNFRSF8 RALB CMPK1 SRSF3 SRP9 RRP1B COPA PSMB4 MARK2 NAXD PDCD10 HEATR1 AIM2 PAPSS1 LRCH4 SPINT1 DVL1 ZDHHC11 HCLS1 PPM1G RXRA ADSS2 ELANE CCT5 HLX PTGES2 PRH2 VPS39 VCAN KLHDC2 UBQLN4 VPS9D1 SCAF11 THAP12 C11orf21 DKC1 IPCEF1 SCD5 ZNF26 RAP1A HNRNPA0 RALGPS1 GLT8D1 F5 MAP1S ITPR2 HIRA LRRFIP1 LPIN2 VCP ARMH3 SLC25A11 SLC12A6 ALS2CL NOL12 TRIM28 PAN2 HK3 SLC25A37 NAPG CDYL PTP4A2 NHP2 GSAP PNRC1 METTL4 ITGB3BP SNCG DYNC1LI1 VPS52 MRPL16 ATRAID AMDHD2 HLA-DPB1 H4C2 MAGT1 EZH1 MYH14 SEMA5A OR10H1 BCAP29 CFAP20 MTHFD1 MORN1 FAXDC2 NDUFA8 UBE2D1 BPTF PTPN1 U2AF2 PIM1 COPS3 PDCD5 HSPB1 LHPP PTEN ANP32A ADAMTS5 DMTF1 VENTX ZDHHC11B EXD3 PPP1CB F7 DEFA4 KLF7 ARPC3 NDUFS2 H4C8 POMT1 MIA3 ZNF652 HPCAL1 ITGAL FLT3LG GCA PPP1R12A CRISP3 TMBIM6 TNFAIP8L2-SCNM1 KDM4B C2CD5 IREB2 NFKB2 SLC6A12 SETSIP TTC3 ALAS1 GSN CDKN2D BTBD2 GRIP2 ARFGAP3 ORC3 IL1R2 CLCN4 XPOT PLSCR1 HDAC5 ORM1 PAXBP1 SEC22B PHACTR4 RUVBL2 TRIM27 BCL7B CPT2 PGAP6 ZBTB16 LTBP4 POLR2H XDH DTX2 FAM216A ATP11A CHMP1A AK2 ATF1 TRIM33 FCGR2C DELE1 H4C16 TWF1 RPSA EIF1AX ETS2 NDUFB8 PGLYRP1 CHMP7 C4A CEBPE RAC2 CEACAM1 STOM LONRF1 EFCC1 CCNC KHNYN ADAM28 USP8 LTF BSG USP15 CHRNA2 MAP3K14 PARP8 LHB VRTN SMARCA4 ISG20L2 KIF5B ITIH4 LAMP5 FAM86B2 PRPSAP2 FZD2 RPEL1 INPP5A SRC ASXL2 BMP4 PDPK1 TIMCC HIPK1 NECAP1 SLC30A3 RPN2 PLCB3 PYGM BMP10 TNIP1 TNFRSF14 UBP1 KMO PPIF CD68 SNX1 TRIOBP LOC728392 CREBL2 P2RY13 DDB2 SLC30A1 RNF141 PLEKHF2 DICER1 ERICH1 TIMM10B SELENOT GAMT PLEKHA1 TWF2 UBE2D3 ANXA6 SMARCC2 ZFTRAF1 R3HDM2 DCP1A SREBF2 SLC29A3 INTS1 SAP130 RCAN1 GNG5 DLST CHRNA4 IL17RA H4C6 ACTN1 PGRMC2 AKR1A1 EIF3H POLR1C KDM6B GOLPH3 MYO18A IRF8 MGAT4B ABCD4 ARMCX3 H4C14 HMGCL SLC1A4 RWDD2B TMX1 OGFRL1 AFF1 MID1IP1 OSBPL8 PCYOX1L S100A12 KDM2A AMH HAPLN2 LASP1 FAM89B CWC25 TRIM44 ADAM8 MNT GINS3 MSN CLCA1 CD1C GNL1 CHCHD7 SQLE GRINA YTHDF2 CYRIA LAMP2 ALKBH1 CANT1 CIAO3 EGR3 UNC45A PSMD3 JUNB RAB32 H4C4 ACTL6A RNF13 ZFC3H1 A4GALT TOB1 MATN4 CD24 NKX2-1 PIGG RPL3 OSER1 ITPKB CLEC7A FBXL14 SF3B1 CDK11B ITGAX MAN2A1 CDK5RAP3 SRRT IFT57 EMG1 PPM1D RPL23 ASNS H2AC14 MICU2 PTPN6 SEPTIN11 ADAM11 RAB5C CORO1B DAP3 EP300 PTCD1 ACSL4 TSR3 HEBP1 GRK6 KIR2DS5 DCTN1 NUP107 MTRR SOX21 CEP104 TSC22D3 SMARCA2 TENT4A KCNK10 SRPK2 EIF3D RAB2A FAM162A SOAT2 ANAPC2 OLR1 DOHH CDC34 LAIR1 ST6GALNAC4 ANKHD1-EIF4EBP3 SAMSN1 PRDM14 CYTH4 MMP8 SOS2 PRKAA1 TAF15 LCN2 IER2 ZFPL1 TRAPPC9 ZNF654 HIKESHI FPR1 MON2 TRMT2B SH3GLB2 USP25 MSRB1 SLC61A1 ECH1 BCS1L AOAH KTN1 DARS2 UBE2V1 GPR183 TSNAX DUSP10 CNIH4 CAPZA1 ORM2 MTDH MTMR1 GLA WNT1 CD33 TSPYL1 MYO9A CCNB1IP1 SEC61B ZNF264 APH1A TBK1 SWAP70 FUS HEXB SERPINF1 IL10RA GADD45B CITED2 ADCY7 NDUFA10 PAFAH1B1 CPNE1 VDAC1 ANAPC1 CIB1 KCNG2 YIPF5 BCL11A IDO1 CEBPB TMEM258 COX20 FAM47E HNRNPD C8orf44-SGK3 PFKL ECE1 PDLIM7 FFAR2 IGFBP3 RRAS ADRB2 CD180 COMMD3 FCAR CXCR4 NDUFA7 CREB5 COG2 PPIG EPS15L1 EIF3F MSANTD2 GPRC5B GDI2 ARG1 CREB3L2 SAC3D1 DSPP TNFRSF10B MAP3K3 SMAGP CTNNB1 QKI NIBAN1 NUP85 CTSD TIA1 TMEM126B DLG4 ESYT1 SMARCD2 PDGFA R3HDM4 CPSF6 NELFB PLEK IRF5 TSC22D2 ORC5 ZEB2 NIT1 MXD3 FASTKD1 TTF2 CDX2 DNAJB14 PPP2CA NR4A2 C4B_2 OAT GCHFR MANBA TMEM50B SECISBP2L LMBR1L TCN2 KIDINS220 ZNF211 NPC1 ANKRD49 SP2 CYSLTR2 SLC26A6 ADORA3 SERPINB6 RBM38 TBC1D8 NFKBIA CHD8 RRAGD TMEM230 OPHN1 MED15 PRKAR1A ERBIN LIMK2 CCDC22 ALCAM SLC25A14 MYD88 MTIF2 BTG2 ZFR S100A11 ZNF768 PAF1 APOE SLC4A2 ABCA7 PDE8A SEC31A JAK2 FADS3 SMCP PLCH2 PHIP ATP5F1C TPM4 PPWD1 GPN3 PTMS HLA-DMB DARS1 SMN1 TENT5A BTN3A2 B2M LRIG2 IMP3 TNFSF8 ERAP1 TBC1D2 NPRL2 TBC1D10B IRAG2 SLC25A20 RAC1 CD320 SAMD4A PLEC BTN3A1 POLR2E MAX FAM86B1 RHO NDUFB5 SIRPB1 UBTF CEACAM8 COBLL1 NOP56 RNF114 NFKBIB ATMIN CEP170B LRRD1 PRH1 EPB41L4A SEC31B TPST2 RAB7A GZMB HSPA14 MYO1E COX6A2 MAP3K1 H4C11 SF3A3 GMEB1 RAB5B CCDC47 DPP8 UBE2E3 SIL1 S100A9 TNFRSF10C ITCH BCL6 ACYP2 EIF2D C1orf174 TMEM87A ARL4C CTRL NOP2 CCT4 OXA1L TAOK3 IMP4 DNMBP SRP72 ROCK1 CCSER2 PSMA7 TRIM25 ADAM15 NUCKS1 OPA3 PKN1 NXPE3 GATAD2A LUC7L3 TPM1 RLF PTGER2 ELN RASA4B EIF5B MBD1 QTRT1 FLNC PYGL PCSK1N TPP2 IGBP1 RNF113A SLC75A1 CACFD1 IARS1 LTBP1 PDE4B KCNJ2 RPE KLF2 PDCL PHKA2 ZRSR2 ST13 EBLN2 FYB1 RPL13A NACC2 TMEM14B MLF2 DDX21 PTX3 DNAJC4 ACTN2 CEP57 KRT15 SCNM1 NPY SLC16A7 SOCS3 C1orf56 SNX5 SGK3 MYLIP STRN3 PTK2B POLDIP2 CNOT1 GJA3 ILF3 ABHD14A-ACY1 CBLL1 PLEKHO1 TUBB4B ALOX5 ZNRD2 NXF1 SLC41A3 RNF38 HDAC4 TTC13 PHF20 ZFP36L1 EDA KCNF1 GLT8D2 ZNF33B HNRNPA1 EIF3K IMMT ZNF195 LETMD1 PTAFR CCR7 WSB2 RHOF SUCLG2 UBC TOMM20 PEDS1-UBE2V1 AGO4 FOXO3 GJD2 BCL10 DUSP7 BICD2 SLC43A3 ARTN MCRS1 ZC3H11A PPP1R14B FLNA GNG10 RP2 MITF DALRD3 RSRP1 ITGB3 SOX4 NVL NIT2 H4C9 INSR TMEM41B RUFY2 THAP4 APLP2 SUCO DDIT3 PDCD1 HSPA1B RNASE2 CCRL2 CTDSPL ZNF91 BIRC7 ZNF7 NCOA3 RCOR1 USP27X CD1D HAMP SSR4 MFAP1 HSPA1A ATG9A ASTE1 KDELR2 SLC22A7 GCDH BCAT2 DPEP3 UBQLN2 CNNM3 LDHA ALPG PSMD1 UBE2E1 ZNF787 SYNE1 MOSPD2 NIF3L1 PMAIP1 DOLPP1 BTN3A3 CASC3 ATN1 CEBPA PTMA MILR1 SDR39U1 PPP3CA PPID RAB40C RIN2 SRSF8 ACAP2 SREK1IP1 ANKRD27 DENND2D DNAH9 CNDP2 QSOX1 ATP6V1A STMN4 H4C15 BEST1 FST RHBDF2 CDH16 MEPCE PRDM12 ZFAND3 GMFG JUN TRPM6 H3-3A TP53 CPNE7 CKAP4 CPN1 FLT3 GABPA ABL1 DHTKD1 CD86 MAN2B2 LST1 C1D SGMS1 SH2B2 TLE5 RAB8B DDX47 EIF5A MAP2K3 TICAM1 SNRPG RETREG2 PRDX1 ZSCAN18 MUC8 TLK1 API5 MPV17 POLB FCGR2A PAK1 SRSF7 RAB11FIP1 ST6GALNAC2 RASA4 HIP1 RESF1 ZNF358 TGOLN2 H1-2 CBR1 MSL3 TTC27 SNRPD1 AGAP9 OSBPL1A MDH1 ACTA2 TRAP1 SPOP RAMP1 F2RL1 RTCB CLK4 CYP51A1 DDX18 PIK3CG STX2 RGS19 C4B ATP5PD MTMR9 HP S100A4 ACP1 ARFIP1 HCK TBXAS1 GTF3A AGAP5 ACY1 CNOT7 NDUFC1 SRD5A1 PRTN3 SMC1A UBE3C VPS37C TNF STBD1 DUSP6 PCBP2 BCAT1 CTSK BEST2
